Paper: PMC12074640 (part 3 of 3)
Source: Rummagene, which extracts columns of genes from supplementary tables. Genes are given as human symbols even where the study used another organism, and not in the table's order.

Column: elife-101369-supp7.xlsx-TC_146_top-Unnamed_73
Genes (64): ADGRV1, ANXA2R, AQP4, ARHGAP28, ASXL3, CDH12, CDKL2, CHST9, CPS1, CRLF1, CST1, DDIT4L, DKK2, FAM107A, FGF11, FOXG1, FSTL5, GABRB3, GPC4, GPR55, GRIA4, HBD, HTR2C, ICAM4, IRF6, IRS4, KCNIP4, KLHL41, LIPG, LRRC4C, MPPED2, NEFL, NLGN1, NOL4, NPFFR2, PAK5, PCDH8, PCDH9, PDE11A, PLA2R1, PLPPR1, PPBP, PPP1R1A, PRR16, PRSS12, RAB33A, RASSF10, RIMS1, SCNN1G, SDR16C5, SIGLEC6, SLC22A16, SOX11, STAG3, STAP1, SULT1C4, SYNDIG1, TAFA4, TENM3, TF, TGFB2, TKTL1, TMEM200C, ZIC1

Column: elife-101369-supp7.xlsx-TC_146_top-miRNA_targets
Genes (91): AJAP1, AMIGO3, ANKRD33, APCDD1L, AQP4, ARHGAP28, ASXL3, BMP3, BMP7, BPIFB4, CARD18, CDH12, CDKL2, CHIA, CLDN9, COL9A1, CROT, DDIT4L, DHDH, DKK2, DMRT1, DMRTB1, EPHA6, FAM107A, FAM217A, FAM9C, FATE1, FGF17, FOXG1, FSTL5, GABRB3, GAL3ST3, GPC4, GPR55, GRIA4, HBD, HOXD13, HS3ST5, ICAM4, IRS4, KCNIP4, KCNK9, KHDC1L, KLHL41, LIPG, LRRC4C, MAGEA10, MATN4, MPPED2, MTCL1, MYBPC2, MYF5, NECAB3, NEFL, NLGN1, NOL4, NPFFR2, NR2E1, NXF3, OR3A1, PAK5, PCDH8, PCDH9, PLA2R1, PLAC1, PLPPR1, PPBP, PRR16, PRSS1, RIMS1, RTP3, SH2D4B, SLC22A16, SLC25A21, SOX11, SOX14, STAG3, SULT1C4, SYCE2, SYCP2, SYCP3, SYNDIG1, TENM3, TF, TGFB2, TKTL1, TMEM200C, TNNC2, UCP1, VCX2, ZIC1

Column: elife-101369-supp7.xlsx-TC_146_top-Unnamed_79
Genes (30): ADGRV1, AQP4, ASXL3, BAGE, BMP7, CACNA2D2, DDIT4L, DMRT3, DYSF, FAM107A, FGF11, GABRB3, GRIA4, KCNIP4, LRRC4C, MTCL1, NEFL, PAK5, PCDH8, PCDH9, PLPPR1, PPP1R1A, RBMX, SLC25A21, SMPX, SP8, SULT1C4, SYNDIG1, TF, TMEM200C

Column: elife-101369-supp7.xlsx-TC_146_top-Unnamed_81
Genes (15): ANXA2R, ARHGAP28, CROT, DKK2, GPC4, ICAM4, LIPG, PRSS12, RUBCN, SLC22A16, SPESP1, STAG3, STAP1, TGFB2, TMEM171

Column: elife-101369-supp7.xlsx-TC_146_top-REACTOME
Genes (22): AQP4, ASXL3, CA10, EPHA6, FAM107A, GRIA4, KCNIP4, LRRC4C, MT3, NEFL, NOL4, NR2E1, PAK5, PCDH8, PCDH9, PLPPR1, PPP1R1A, SULT1C4, SYNDIG1, TAFA4, TF, TTLL11

Column: elife-101369-supp7.xlsx-TC_146_top-Unnamed_101
Genes (60): ANXA2R, AQP4, ARHGAP28, ASXL3, BMP7, CACNA2D2, CDH12, CDKL2, CRLF1, CROT, CST1, DDIT4L, DKK2, DMRT3, FAM107A, FGF11, FOXG1, FSTL5, GABRB3, GPC4, GRIA4, ICAM4, IRF6, IRS4, KCNIP4, KLHL41, LRRC4C, LRRN3, MPPED2, NEFL, NLGN1, NOL4, PAK5, PCDH8, PCDH9, PDE11A, PLA2R1, PLPPR1, PPP1R1A, PRR16, PRSS12, RAB33A, RASSF10, RIMS1, SCNN1G, SDR16C5, SLC22A16, SLC8A1, SOX11, SPESP1, STAG3, STAP1, SULT1C4, SYNDIG1, TENM3, TF, TGFB2, TMEM200C, TTLL11, ZIC1

Column: elife-101369-supp7.xlsx-TC_250_bottom-Unnamed_3
Genes (25): ANPEP, CLEC2B, DNM1, EID3, F13A1, FAS, FHOD3, GAS7, HS3ST3B1, KCND2, KCNK2, KIAA1549L, MEGF10, MS4A2, NPTX2, OSBPL6, PRDM1, RUBCNL, SCG2, SECTM1, SOX11, SYT1, TENM2, TNFAIP6, ZFHX4

Column: elife-101369-supp7.xlsx-TC_250_bottom-Unnamed_5
Genes (95): ACVRL1, ADAM12, ADAM33, ADAMTS12, ADAMTS2, ADAMTS9, ADRA2A, AGTR1, ANGPTL2, APCDD1, ARHGAP28, AVPR1A, C1QTNF2, C1QTNF7, CH25H, CHN1, CHSY3, CNTN3, CNTN4, COL11A1, COL12A1, COL27A1, COL5A3, COL6A1, COLEC12, COPZ2, CORIN, CSRP2, CTSK, CXCL14, CYP26B1, CYP7B1, DAAM2, DIO2, DKK2, DPT, ECM1, EPHA3, EVC, F2RL2, FBLN1, FBLN2, FMO1, FMOD, FRMD6, FZD1, FZD10, GJA1, GLT8D2, GREM1, HAS2, HMCN1, HSPA12B, HTRA3, IGDCC4, ITIH5, JAM2, KITLG, LPAR1, LRRC17, MFAP5, MMP14, MMP3, MYO1B, NTM, OLFML2B, OMD, PAM, PCDH18, PCOLCE, PDGFRB, PDGFRL, PI15, PLAC9, PLPPR4, PMEPA1, PRRX1, PTGER3, RCAN2, RFTN2, ROBO1, ROR2, SEMA5A, SLC1A3, SLIT3, SNAI2, TDO2, THY1, TMEM119, TNN, TSPAN11, TWIST1, VGLL3, WNT5A, ZNF521

Column: elife-101369-supp7.xlsx-TC_250_bottom-CG-neighbourhoods
Genes (174): ACKR4, ACVRL1, ADAM12, ADAM33, ADAMTS12, ADAMTS2, ADAMTS9, ADGRB3, ADRA2A, AGTR1, AHRR, AK5, AMPH, ANGPTL2, ANPEP, APCDD1, APELA, ARHGAP28, AVPR1A, BEND6, BHLHE22, C1QTNF2, C1QTNF7, CACNA1G, CH25H, CHN1, CHSY3, CLEC2B, CMA1, CNTN1, CNTN3, CNTN4, COL11A1, COL12A1, COL27A1, COL5A3, COL6A1, COL7A1, COLEC12, COPZ2, CORIN, CRISPLD1, CSMD2, CSRP2, CTSK, CXCL14, CYP26B1, CYP7B1, DAAM2, DCN, DIO2, DKK2, DNM1, DPT, ENTREP2, EPHA3, EVC, F13A1, F2RL2, FAS, FBLN1, FBLN2, FBLN7, FGF13, FHOD3, FMO1, FMOD, FOXF2, FRMD6, FZD1, FZD10, GABRB2, GALNT5, GAS7, GJA1, GLI3, GLT8D2, GPM6B, GREM1, GRIA3, HAPLN1, HAS2, HMCN1, HS6ST2, HSPA12B, IGDCC4, ISM1, ITIH5, JAM2, KCND2, KCNK2, KIAA1549L, KIFAP3, KITLG, LPAR1, LRRC17, LRRN1, LRRN3, LSAMP, MAFB, MEGF10, MFAP5, MME, MMP1, MMP3, MS4A2, MYO1B, NCAM2, NEGR1, NHSL2, NPTX2, NTM, OLFML2B, OMD, OSBPL6, P3H3, PAM, PCDH18, PCOLCE, PCSK5, PDGFRB, PDGFRL, PDZRN4, PHACTR3, PI15, PID1, PLAC9, PLPP4, PLPPR4, PLXDC1, PMEPA1, PRDM1, PRRX1, PTGER3, PTPRD, PVALB, RCAN2, RFTN2, RIMBP2, ROBO1, ROBO2, ROR2, RUBCNL, RUNX1T1, SCG2, SDC1, SECTM1, SEMA5A, SGCD, SH3RF3, SLC1A3, SLC24A2, SLIT3, SMYD3, SNAI2, SORCS2, SOX11, ST8SIA1, SYT1, TENM1, TENM2, TGFBR3, THY1, TMEM119, TNFAIP6, TSKU, TSPAN11, TWIST1, UBE2QL1, VGLL3, WNT5A, XG, ZFHX4, ZNF521

Column: elife-101369-supp7.xlsx-TC_250_bottom-Cancer_modules
Genes (169): ACKR4, ACVRL1, ADAM12, ADAM33, ADAMTS12, ADAMTS2, ADAMTS9, ADGRB3, ADRA2A, AGTR1, AMPH, ANGPTL2, ANPEP, APCDD1, ARHGAP28, AVPR1A, BHLHE22, BMP1, C1QTNF2, C1QTNF3, C1QTNF6, C1QTNF7, CACNA2D3, CH25H, CHN1, CHSY3, CNTN1, CNTN3, CNTN4, COL11A1, COL12A1, COL27A1, COL5A3, COL6A1, COL7A1, COLEC12, COPZ2, CORIN, CREB3L1, CRISPLD1, CSMD2, CSRP2, CTSK, CXCL13, CXCL14, CYP26B1, CYP7B1, DAAM2, DIO2, DKK2, DNM1, DPT, ECM1, ENTREP2, EPHA3, EVC, F13A1, F2RL2, FBLN1, FBLN2, FBLN7, FGF13, FHOD3, FMO1, FMOD, FOXF2, FRMD6, FZD1, FZD10, GALNT5, GAS7, GJA1, GLI3, GLT8D2, GREM1, GRIA3, GRP, GUCY1A1, HAPLN1, HAS2, HMCN1, HS3ST3B1, HSPA12B, HTRA3, IBSP, IGDCC4, ISM1, ITIH5, JAM2, KCND2, KIAA1549L, KIFAP3, KITLG, LPAR1, LRRC15, LRRC17, LSAMP, MAFB, MEGF10, MFAP5, MMP1, MMP11, MMP13, MMP14, MMP19, MMP3, MS4A2, MYO1B, NHSL2, NPTX2, NTM, OLFML2B, OMD, P3H3, PAM, PCDH18, PCOLCE, PCSK5, PDGFRB, PDGFRL, PDZRN4, PHACTR3, PI15, PID1, PLAC9, PLPP4, PLPPR4, PLXDC1, PMEPA1, PRDM1, PRRX1, PTGER3, PTPRD, RAB7B, RCAN2, RFTN2, RIMBP2, RIPOR3, ROBO1, ROBO2, ROR2, RUNX1T1, SCG2, SDC1, SECTM1, SEMA5A, SGCD, SH3RF3, SLC1A3, SLC24A2, SLIT3, SNAI2, SORCS2, TDO2, TENM2, TGFBR3, THY1, TMEM119, TNFAIP6, TNN, TSKU, TSPAN11, TWIST1, UBE2QL1, VGLL3, WNT5A, ZFHX4, ZNF469, ZNF521

Column: elife-101369-supp7.xlsx-TC_250_bottom-Unnamed_15
Genes (151): ACKR4, ACVRL1, ADAM12, ADAM33, ADAMTS12, ADAMTS2, ADAMTS9, ADGRB3, ADRA2A, AGTR1, AMPH, ANGPTL2, APCDD1, ARHGAP28, AVPR1A, BHLHE22, BMP1, C1QTNF2, C1QTNF3, C1QTNF6, C1QTNF7, CH25H, CHN1, CHSY3, CNTN1, CNTN3, CNTN4, COL11A1, COL12A1, COL27A1, COL5A3, COL6A1, COL7A1, COLEC12, COPZ2, CORIN, CREB3L1, CRISPLD1, CSMD2, CSRP2, CTSK, CXCL13, CXCL14, CYP26B1, CYP7B1, DAAM2, DIO2, DKK2, DNM1, DPT, ECM1, EPHA3, EVC, F2RL2, FBLN1, FBLN2, FGF13, FHOD3, FMO1, FMOD, FOXF2, FRMD6, FZD1, FZD10, GALNT5, GJA1, GLI3, GLT8D2, GPM6B, GREM1, GRIA3, GRP, GUCY1A1, HAPLN1, HAS2, HMCN1, HSPA12B, IBSP, IGDCC4, ISM1, ITIH5, JAM2, KCND2, KIAA1549L, KIFAP3, KITLG, LPAR1, LRRC15, LRRC17, LRRN1, LSAMP, MEGF10, MFAP5, MMP1, MMP11, MMP13, MMP14, MMP19, MMP3, MYO1B, NPTX2, NTM, OLFML2B, OMD, P3H3, PAM, PCDH18, PCOLCE, PCSK5, PDGFRB, PDGFRL, PDZRN4, PHACTR3, PI15, PID1, PLAC9, PLPP4, PLPPR4, PMEPA1, PRRX1, PTGER3, PTPRD, RAB7B, RCAN2, RFTN2, RIMBP2, RIPOR3, ROBO1, ROR2, RUNX1T1, SCG2, SDC1, SEMA5A, SH3RF3, SLC1A3, SLIT3, SNAI2, SORCS2, TDO2, TENM2, TGFBR3, THY1, TMEM119, TSKU, TSPAN11, TWIST1, UBE2QL1, VGLL3, WNT5A, ZFHX4, ZNF521

Column: elife-101369-supp7.xlsx-TC_250_bottom-Unnamed_19
Genes (159): ACKR4, ACVRL1, ADAM12, ADAM33, ADAMTS12, ADAMTS2, ADAMTS9, ADGRB3, ADRA2A, AGTR1, AMPH, ANGPTL2, APCDD1, ARHGAP28, AVPR1A, BHLHE22, BMP1, C1QTNF2, C1QTNF6, C1QTNF7, CACNA1G, CH25H, CHN1, CHSY3, CNTN1, CNTN3, CNTN4, COL11A1, COL12A1, COL27A1, COL5A3, COL6A1, COL7A1, COLEC12, COPZ2, CORIN, CREB3L1, CRISPLD1, CSMD2, CSRP2, CTSK, CXCL14, CYP26B1, CYP7B1, DAAM2, DIO2, DKK2, DNM1, DPT, ECM1, ENTREP2, EPHA3, EVC, F2RL2, FBLN1, FBLN2, FGF13, FHOD3, FMO1, FMOD, FOXF2, FRMD6, FZD1, FZD10, GABRB2, GALNT5, GJA1, GLI3, GLIS1, GLT8D2, GPM6B, GREM1, GRIA3, GRP, GUCY1A1, HAPLN1, HAS2, HMCN1, HSPA12B, IBSP, IGDCC4, ISM1, ITIH5, JAM2, KCND2, KCNK2, KIAA1549L, KIFAP3, KITLG, LPAR1, LRRC15, LRRC17, LRRN1, LSAMP, MEGF10, MFAP5, MMP1, MMP11, MMP13, MMP14, MMP19, MMP3, MYO1B, NPTX2, NTM, OLFML2B, OMD, OSBPL6, P3H3, PAM, PCDH18, PCOLCE, PCSK5, PDGFRB, PDGFRL, PDZRN4, PHACTR3, PI15, PID1, PLAC9, PLPP4, PLPPR4, PMEPA1, PRRX1, PTGER3, PTPRD, RAB7B, RCAN2, RFTN2, RIMBP2, RIPOR3, ROBO1, ROBO2, ROR2, RUNX1T1, SCG2, SDC1, SEMA5A, SH3RF3, SLC1A3, SLC24A2, SLIT3, SNAI2, SORCS2, SOX11, SYT1, TDO2, TENM2, TGFBR3, THY1, TMEM119, TSKU, TSPAN11, TWIST1, UBE2QL1, VGLL3, WNT5A, ZFHX4, ZNF521

Column: elife-101369-supp7.xlsx-TC_250_bottom-Unnamed_23
Genes (163): ACKR4, ACVRL1, ADAM12, ADAM33, ADAMTS12, ADAMTS2, ADAMTS9, ADGRB3, ADRA2A, AGTR1, AK5, AMPH, ANGPTL2, APCDD1, ARHGAP28, AVPR1A, BHLHE22, BMP1, C1QTNF2, C1QTNF6, C1QTNF7, CACNA1G, CH25H, CHN1, CHSY3, CNTN1, CNTN3, CNTN4, COL11A1, COL12A1, COL27A1, COL5A3, COL6A1, COL7A1, COLEC12, COPZ2, CORIN, CREB3L1, CRISPLD1, CSMD2, CSRP2, CTSK, CXCL13, CXCL14, CYP26B1, CYP7B1, DAAM2, DIO2, DKK2, DNM1, DPT, ECM1, ENTREP2, EPHA3, EVC, F2RL2, FBLN1, FBLN2, FGF13, FHOD3, FMO1, FMOD, FOXF2, FRMD6, FZD1, FZD10, GABRB2, GALNT5, GJA1, GLI3, GLT8D2, GPM6B, GREM1, GRIA3, GRP, GUCY1A1, HAPLN1, HAS2, HMCN1, HSPA12B, HTRA3, IBSP, IGDCC4, ISM1, ITIH5, JAM2, KCNA1, KCND2, KCNK2, KIAA1549L, KIFAP3, KITLG, LPAR1, LRRC15, LRRC17, LRRN1, LRRN3, LSAMP, MEGF10, MFAP5, MMP1, MMP11, MMP13, MMP14, MMP19, MMP3, MYO1B, NCAM2, NPTX2, NTM, OLFML2B, OMD, OSBPL6, P3H3, PAM, PCDH18, PCOLCE, PCSK5, PDGFRB, PDGFRL, PDZRN4, PHACTR3, PI15, PID1, PLAC9, PLPP4, PLPPR4, PMEPA1, PRRX1, PTGER3, PTPRD, RAB7B, RCAN2, RFTN2, RIMBP2, RIPOR3, ROBO1, ROBO2, ROR2, RUNX1T1, SCG2, SDC1, SEMA5A, SH3RF3, SLC1A3, SLC24A2, SLIT3, SNAI2, SORCS2, SOX11, SYT1, TENM2, TGFBR3, THY1, TMEM119, TSKU, TSPAN11, TWIST1, UBE2QL1, VGLL3, WNT5A, ZFHX4, ZNF521

Column: elife-101369-supp7.xlsx-TC_250_bottom-GO_-_molecular_function
Genes (138): ACKR4, ACVRL1, ADAM12, ADAM33, ADAMTS12, ADAMTS2, ADAMTS9, ADGRB3, ADRA2A, AGTR1, AMPH, ANGPTL2, APCDD1, ARHGAP28, AVPR1A, BHLHE22, C1QTNF2, C1QTNF6, C1QTNF7, CH25H, CHN1, CHSY3, CNTN1, CNTN3, CNTN4, COL11A1, COL12A1, COL27A1, COL5A3, COL6A1, COL7A1, COLEC12, COPZ2, CORIN, CREB3L1, CSMD2, CSRP2, CTSK, CXCL13, CXCL14, CYP26B1, CYP7B1, DAAM2, DIO2, DKK2, DPT, ECM1, ENTREP2, EPHA3, EVC, F2RL2, FBLN1, FBLN2, FGF13, FHOD3, FMO1, FMOD, FOXF2, FRMD6, FZD1, FZD10, GABRB2, GJA1, GLT8D2, GREM1, GRIA3, GRP, GUCY1A1, HAS2, HMCN1, HSPA12B, HTRA3, IBSP, IGDCC4, ISM1, ITIH5, JAM2, KCNA1, KCND2, KIFAP3, KITLG, LPAR1, LRRC15, LRRC17, LSAMP, MEGF10, MFAP5, MMP1, MMP11, MMP13, MMP14, MMP19, MMP3, MYO1B, NPTX2, NTM, OLFML2B, OMD, PAM, PCDH18, PCOLCE, PDGFRB, PDGFRL, PDZRN4, PHACTR3, PI15, PLAC9, PLPP4, PLPPR4, PMEPA1, PRRX1, PTGER3, PTPRD, RAB7B, RCAN2, RFTN2, RIMBP2, RIPOR3, ROBO1, ROBO2, ROR2, RUNX1T1, SEMA5A, SH3RF3, SLC1A3, SLC24A2, SLIT3, SNAI2, SORCS2, THY1, TMEM119, TSPAN11, TWIST1, UBE2QL1, VGLL3, WNT5A, ZFHX4, ZNF521

Column: elife-101369-supp7.xlsx-TC_250_bottom-Unnamed_29
Genes (182): ACKR4, ACVRL1, ADAM12, ADAM33, ADAMTS12, ADAMTS14, ADAMTS2, ADAMTS9, ADGRB3, ADRA2A, AGTR1, AMPH, ANGPTL2, ANPEP, APCDD1, ARHGAP28, AVPR1A, BHLHE22, BMP1, C1QTNF2, C1QTNF3, C1QTNF6, C1QTNF7, CACNA2D3, CH25H, CHN1, CHRNA1, CHSY3, CLEC2B, CNTN1, CNTN3, CNTN4, COL11A1, COL12A1, COL27A1, COL5A3, COL6A1, COL7A1, COLEC12, COPZ2, CORIN, CREB3L1, CRISPLD1, CSMD2, CSRP2, CTSK, CXCL13, CXCL14, CYP26B1, CYP7B1, DAAM2, DIO2, DKK2, DNM1, DPT, ECM1, ENTREP2, EPHA3, EVC, F13A1, F2RL2, FAS, FBLN1, FBLN2, FBLN7, FGF13, FHOD3, FMO1, FMOD, FOXF2, FRMD6, FZD1, FZD10, GALNT5, GJA1, GLI3, GLIS1, GLT8D2, GREM1, GRIA3, GRP, GUCY1A1, HAPLN1, HAS2, HMCN1, HS3ST3B1, HSPA12B, HTRA3, IBSP, IGDCC4, ISM1, ITIH5, JAM2, KCND2, KCNK2, KIAA1549L, KIFAP3, KITLG, LPAR1, LPAR4, LRRC15, LRRC17, LSAMP, MAFB, MEGF10, MFAP5, MMP1, MMP11, MMP13, MMP14, MMP19, MMP3, MS4A2, MYO1B, NCAM2, NHSL2, NPTX2, NTM, OLFML2B, OMD, OSBPL6, P3H3, PAM, PCDH18, PCOLCE, PCSK5, PDGFRB, PDGFRL, PDZRN4, PHACTR3, PI15, PID1, PLAC9, PLPP4, PLPPR4, PLXDC1, PMEPA1, PRDM1, PRRX1, PTGER3, PTPRD, RAB7B, RCAN2, RFTN2, RIMBP2, RIPOR3, ROBO1, ROBO2, ROR2, RTL3, RUBCNL, RUNX1T1, SCG2, SDC1, SECTM1, SEMA5A, SGCD, SH3RF3, SLC1A3, SLC24A2, SLIT3, SNAI2, SORCS2, SOST, SOX11, SYT1, TCF4, TDO2, TENM2, TGFBR3, THY1, TMEM119, TNFAIP6, TSKU, TSPAN11, TWIST1, UBE2QL1, VGLL3, WNT5A, ZFHX4, ZNF469, ZNF521

Column: elife-101369-supp7.xlsx-TC_250_bottom-Human_phenotype_ontology
Genes (146): ACKR4, ACVRL1, ADAM12, ADAM33, ADAMTS12, ADAMTS2, ADAMTS9, ADRA2A, AGTR1, AMPH, ANGPTL2, APCDD1, ARHGAP28, AVPR1A, BHLHE22, BMP1, C1QTNF2, C1QTNF6, C1QTNF7, CH25H, CHN1, CHSY3, CNTN1, CNTN3, CNTN4, COL11A1, COL12A1, COL27A1, COL5A3, COL6A1, COL7A1, COLEC12, COPZ2, CORIN, CREB3L1, CRISPLD1, CSMD2, CSRP2, CTSK, CXCL13, CXCL14, CYP26B1, CYP7B1, DAAM2, DIO2, DKK2, DNM1, DPT, ECM1, EPHA3, EVC, F2RL2, FBLN1, FBLN2, FGF13, FHOD3, FMO1, FMOD, FOXF2, FRMD6, FZD1, FZD10, GJA1, GLI3, GLT8D2, GREM1, GRIA3, GRP, GUCY1A1, HAPLN1, HAS2, HMCN1, HSPA12B, IBSP, IGDCC4, ISM1, ITIH5, JAM2, KCND2, KCNK2, KIAA1549L, KITLG, LPAR1, LRRC15, LRRC17, LSAMP, MEGF10, MFAP5, MMP1, MMP11, MMP13, MMP14, MMP19, MMP3, MYO1B, NPTX2, NTM, OLFML2B, OMD, OSBPL6, P3H3, PAM, PCDH18, PCOLCE, PCSK5, PDGFRB, PDGFRL, PDZRN4, PI15, PID1, PLAC9, PLPP4, PLPPR4, PMEPA1, PRRX1, PTPRD, RAB7B, RCAN2, RFTN2, RIPOR3, ROBO1, ROBO2, ROR2, RUNX1T1, SCG2, SDC1, SEMA5A, SH3RF3, SLC1A3, SLIT3, SNAI2, SORCS2, SOX11, TDO2, TENM2, TGFBR3, THY1, TMEM119, TSKU, TSPAN11, TWIST1, UBE2QL1, VGLL3, WNT5A, ZFHX4, ZNF521

Column: elife-101369-supp7.xlsx-TC_250_bottom-Immunological_signatures
Genes (14): ANPEP, CACNA2D3, F13A1, FAS, FBLN7, GAS7, HS3ST3B1, MAFB, MS4A2, NHSL2, PLXDC1, PRDM1, SECTM1, TNFAIP6

Column: elife-101369-supp7.xlsx-TC_250_bottom-Unnamed_35
Genes (158): ACKR4, ACVRL1, ADAM12, ADAM33, ADAMTS12, ADAMTS14, ADAMTS2, ADAMTS9, ADGRB3, ADRA2A, AGTR1, AMPH, ANGPTL2, APCDD1, APELA, ARHGAP28, AVPR1A, BEND6, BHLHE22, C1QTNF2, C1QTNF7, CH25H, CHN1, CHRNA1, CHSY3, CLEC2B, CMA1, CNTN1, CNTN3, CNTN4, COL11A1, COL12A1, COL27A1, COL5A3, COL6A1, COL7A1, COLEC12, COPZ2, CORIN, CRACD, CREB3L1, CRISPLD1, CSMD2, CSRP2, CTSK, CXCL14, CYP26B1, CYP7B1, DAAM2, DCN, DEPDC7, DIO2, DKK2, DPT, ECM1, ENTREP2, EPHA3, EVC, F2RL2, FBLN1, FBLN2, FGF13, FHOD3, FMO1, FMOD, FOXF2, FRMD6, FZD1, FZD10, GALNT5, GJA1, GLI3, GLIS1, GLT8D2, GREM1, GRIA3, GRP, HAPLN1, HAS2, HMCN1, HS6ST2, HSPA12B, HTRA3, IBSP, IGDCC4, ISM1, ITIH5, JAM2, KCNA1, KCND2, KCNK2, KIFAP3, KITLG, LPAR1, LRRC15, LRRC17, LSAMP, MEGF10, MFAP5, MMP1, MMP11, MMP14, MMP19, MMP3, MYO1B, NEDD4, NPTX2, NTM, OLFML2B, OMD, OSBPL6, PAM, PCDH18, PCOLCE, PDGFRB, PDGFRL, PDZRN4, PI15, PLAC9, PLPP4, PLPPR4, PMEPA1, PRRX1, PTGER3, PTPRD, RAB7B, RCAN2, RFTN2, RIMBP2, RIPOR3, ROBO1, ROBO2, ROR2, RUBCNL, RUNX1T1, SDC1, SEMA5A, SGCD, SHOX2, SLC1A3, SLC24A2, SLIT3, SNAI2, SOST, SOX11, SYT1, TDO2, TENM2, THY1, TMEM119, TNN, TSPAN11, TWIST1, UBE2QL1, VGLL3, WNT5A, XG, ZNF521

Column: elife-101369-supp7.xlsx-TC_250_bottom-KEGG
Genes (146): ACKR4, ACVRL1, ADAM12, ADAM33, ADAMTS12, ADAMTS2, ADAMTS9, ADRA2A, AGTR1, AMPH, ANGPTL2, ANPEP, APCDD1, ARHGAP28, AVPR1A, BHLHE22, BMP1, C1QTNF2, C1QTNF6, C1QTNF7, CH25H, CHN1, CHSY3, CLEC2B, CNTN1, CNTN3, CNTN4, COL11A1, COL12A1, COL27A1, COL5A3, COL6A1, COL7A1, COLEC12, COPZ2, CORIN, CREB3L1, CRISPLD1, CSMD2, CSRP2, CTSK, CXCL14, CYP26B1, CYP7B1, DAAM2, DIO2, DKK2, DNM1, DPT, ECM1, EPHA3, EVC, F13A1, F2RL2, FAS, FBLN1, FBLN2, FGF13, FHOD3, FMO1, FMOD, FOXF2, FRMD6, FZD1, FZD10, GALNT5, GAS7, GJA1, GLI3, GLT8D2, GREM1, GRIA3, HAPLN1, HAS2, HMCN1, HSPA12B, IBSP, IGDCC4, ISM1, ITIH5, JAM2, KCNK2, KIAA1549L, KITLG, LPAR1, LRRC15, LRRC17, LSAMP, MAFB, MFAP5, MMP1, MMP11, MMP13, MMP14, MMP19, MMP3, MS4A2, MYO1B, NPTX2, NTM, OLFML2B, OMD, P3H3, PAM, PCDH18, PCOLCE, PDGFRB, PDGFRL, PDZRN4, PI15, PLAC9, PLPP4, PLPPR4, PMEPA1, PRDM1, PRRX1, PTGER3, PTPRD, RAB7B, RCAN2, RFTN2, RIPOR3, ROBO1, ROBO2, ROR2, RUBCNL, RUNX1T1, SCG2, SECTM1, SEMA5A, SLC1A3, SLIT3, SNAI2, SORCS2, SOX11, SYT1, TENM2, THY1, TMEM119, TNFAIP6, TSPAN11, TWIST1, VGLL3, WNT5A, ZFHX4, ZNF521

Column: elife-101369-supp7.xlsx-TC_250_bottom-Mammalian_phenotypes
Genes (165): ACKR4, ACVRL1, ADAM12, ADAM33, ADAMTS12, ADAMTS2, ADAMTS9, ADGRB3, ADRA2A, AGTR1, AMPH, ANGPTL2, APCDD1, APELA, ARHGAP28, AVPR1A, BEND6, BHLHE22, BMP1, C1QTNF2, C1QTNF3, C1QTNF6, C1QTNF7, CACNA1G, CH25H, CHN1, CHSY3, CNTN1, CNTN3, CNTN4, COL11A1, COL12A1, COL27A1, COL5A3, COL6A1, COL7A1, COLEC12, COPZ2, CORIN, CREB3L1, CRISPLD1, CSMD2, CSRP2, CTSK, CXCL14, CYP26B1, CYP7B1, DAAM2, DIO2, DKK2, DNM1, DPT, ECM1, ENTREP2, EPHA3, EVC, F2RL2, FBLN1, FBLN2, FBLN7, FGF13, FHOD3, FMO1, FMOD, FOXF2, FRMD6, FZD1, FZD10, GABRB2, GALNT5, GJA1, GLI3, GLIS1, GLT8D2, GPM6B, GREM1, GRIA3, GRP, GUCY1A1, HAPLN1, HAS2, HMCN1, HSPA12B, IBSP, IGDCC4, ISM1, ITIH5, JAM2, KCND2, KCNK2, KIAA1549L, KIFAP3, KITLG, LPAR1, LRRC15, LRRC17, LRRN1, LSAMP, MEGF10, MFAP5, MMP1, MMP11, MMP13, MMP14, MMP19, MMP3, MYO1B, NPTX2, NTM, OLFML2B, OMD, OSBPL6, P3H3, PAM, PCDH18, PCOLCE, PCSK5, PDGFRB, PDGFRL, PDZRN4, PHACTR3, PI15, PID1, PLAC9, PLPP4, PLPPR4, PLXDC1, PMEPA1, PRRX1, PTGER3, PTPRD, RAB7B, RCAN2, RFTN2, RIMBP2, RIPOR3, ROBO1, ROBO2, ROR2, RUNX1T1, SCG2, SDC1, SEMA5A, SH3RF3, SHOX2, SLC1A3, SLC24A2, SLIT3, SNAI2, SORCS2, SOX11, SYT1, TDO2, TENM2, TGFBR3, THY1, TMEM119, TSKU, TSPAN11, TWIST1, UBE2QL1, VGLL3, WNT5A, ZFHX4, ZNF521

Column: elife-101369-supp7.xlsx-TC_250_bottom-Unnamed_45
Genes (163): ACKR4, ACVRL1, ADAM12, ADAM33, ADAMTS12, ADAMTS2, ADAMTS9, ADGRB3, ADRA2A, AGTR1, AK5, AMPH, ANGPTL2, APCDD1, ARHGAP28, AVPR1A, BEND6, C1QTNF2, C1QTNF3, C1QTNF7, CACNA1G, CACNA2D3, CH25H, CHN1, CHSY3, CNTN1, CNTN3, CNTN4, COL11A1, COL12A1, COL27A1, COL5A3, COL6A1, COL7A1, COLEC12, COPZ2, CORIN, CRISPLD1, CSMD2, CSRP2, CTSK, CXCL14, CYP26B1, CYP7B1, DAAM2, DIO2, DKK2, DNM1, DPT, ENTREP2, EPHA3, EVC, F2RL2, FBLN1, FBLN2, FBLN7, FGF13, FHOD3, FMO1, FMOD, FOXF2, FRMD6, FZD1, FZD10, GABRB2, GJA1, GLI3, GLT8D2, GPM6B, GREM1, GRIA3, GUCY1A1, HAPLN1, HAS2, HMCN1, HS6ST2, IBSP, IGDCC4, ISM1, ITIH5, JAM2, KCND2, KCNK2, KERA, KIAA1549L, KIFAP3, KITLG, LPAR1, LRRC15, LRRC17, LRRN1, LRRN3, LSAMP, MEGF10, MFAP5, MINAR1, MMP1, MMP3, MYO1B, NCAM2, NEGR1, NHSL2, NPTX2, NTM, OLFML2B, OMD, OSBPL6, P3H3, PAM, PCDH18, PCOLCE, PCSK5, PDGFRB, PDGFRL, PDZRN4, PHACTR3, PI15, PID1, PLAC9, PLPP4, PLPPR4, PLXDC1, PMEPA1, PRRX1, PTPRD, RCAN2, RFTN2, RIMBP2, RIPOR3, ROBO1, ROBO2, ROR2, RUNX1T1, SCG2, SDC1, SEMA5A, SH3RF3, SLC1A3, SLC24A2, SLC38A5, SLIT3, SMYD3, SNAI2, SORCS2, SOX11, ST8SIA1, SYT1, TCF12, TCF4, TDO2, TENM1, TENM2, TGFBR3, THY1, TMEM119, TSKU, TSPAN11, TWIST1, UBE2QL1, VGLL3, WNT5A, ZFHX4, ZNF521

Column: elife-101369-supp7.xlsx-TC_250_bottom-Oncogenic_signatures
Genes (171): ACKR4, ACVRL1, ADAM12, ADAM33, ADAMTS12, ADAMTS2, ADAMTS9, ADGRB3, ADRA2A, AGTR1, AMPH, ANGPTL2, ANPEP, APCDD1, APELA, ARHGAP28, AVPR1A, BHLHE22, BMP1, C1QTNF2, C1QTNF3, C1QTNF6, C1QTNF7, CACNA2D3, CH25H, CHN1, CHSY3, CNTN1, CNTN3, CNTN4, COL11A1, COL12A1, COL27A1, COL5A3, COL6A1, COL7A1, COLEC12, COPZ2, CORIN, CREB3L1, CRISPLD1, CSMD2, CSRP2, CTSK, CXCL13, CXCL14, CYP26B1, CYP7B1, DAAM2, DIO2, DKK2, DPT, ECM1, ENTREP2, EPHA3, EVC, F13A1, F2RL2, FBLN1, FBLN2, FBLN7, FGF13, FHOD3, FMO1, FMOD, FOXF2, FRMD6, FZD1, FZD10, GABRB2, GALNT5, GJA1, GLI3, GLT8D2, GREM1, GRIA3, GRP, GUCY1A1, HAPLN1, HAS2, HMCN1, HS6ST2, HSPA12B, IBSP, IGDCC4, ISM1, ITIH5, JAM2, KCND2, KCNK2, KERA, KIAA1549L, KIFAP3, KITLG, LPAR1, LRRC15, LRRC17, LSAMP, MAFB, MEGF10, MFAP5, MMP1, MMP11, MMP13, MMP14, MMP19, MMP3, MS4A2, MYO1B, NHSL2, NPTX2, NTM, OLFML2B, OMD, OSBPL6, P3H3, PAM, PCDH18, PCOLCE, PCSK5, PDGFRB, PDGFRL, PDZRN4, PHACTR3, PI15, PID1, PLAC9, PLPP4, PLPPR4, PLXDC1, PMEPA1, PRDM1, PRRX1, PTGER3, PTPRD, RAB7B, RCAN2, RFTN2, RIMBP2, RIPOR3, ROBO1, ROBO2, ROR2, RUNX1T1, SCG2, SDC1, SECTM1, SEMA5A, SH3RF3, SLC1A3, SLC24A2, SLIT3, SNAI2, SORCS2, SOST, TCF4, TDO2, TENM2, TGFBR3, THY1, TMEM119, TNFAIP6, TNN, TSKU, TSPAN11, TWIST1, UBE2QL1, VGLL3, WNT5A, ZFHX4, ZNF521

Column: elife-101369-supp7.xlsx-TC_250_bottom-REACTOME
Genes (135): ACKR4, ACVRL1, ADAM12, ADAM33, ADAMTS12, ADAMTS2, ADAMTS9, ADGRB3, ADRA2A, AMPH, ANGPTL2, APCDD1, ARHGAP28, AVPR1A, C1QTNF2, C1QTNF6, C1QTNF7, CH25H, CHN1, CHSY3, CMA1, CNTN1, CNTN3, CNTN4, COL11A1, COL12A1, COL27A1, COL5A3, COL6A1, COL7A1, COLEC12, COPZ2, CORIN, CREB3L1, CRISPLD1, CSMD2, CSRP2, CTSK, CXCL14, CYP26B1, CYP7B1, DAAM2, DCN, DIO2, DKK2, DPT, ECM1, ENTREP2, EPHA3, EVC, F2RL2, FBLN1, FBLN2, FGF13, FHOD3, FMO1, FMOD, FOXF2, FRMD6, FZD1, FZD10, GABRB2, GJA1, GLT8D2, GREM1, GRIA3, HAPLN1, HAS2, HMCN1, HSPA12B, IBSP, IGDCC4, ISM1, ITIH5, JAM2, KCNA1, KCND2, KIFAP3, KITLG, LPAR1, LRRC15, LRRC17, LSAMP, MEGF10, MFAP5, MMP1, MMP14, MMP19, MMP3, MYO1B, NPTX2, NTM, OLFML2B, OMD, OSBPL6, PAM, PCDH18, PCOLCE, PDGFRB, PDGFRL, PDZRN4, PHACTR3, PI15, PLAC9, PLPP4, PLPPR4, PMEPA1, PRRX1, PTGER3, PTPRD, RAB7B, RCAN2, RFTN2, RIMBP2, ROBO1, ROBO2, ROR2, RUNX1T1, SEMA5A, SLC1A3, SLC24A2, SLIT3, SNAI2, SORCS2, TENM2, THY1, TMEM119, TSPAN11, TWIST1, UBE2QL1, VGLL3, WNT5A, XG, ZFHX4, ZNF521

Column: elife-101369-supp7.xlsx-TC_250_bottom-Transcription_factor_targets
Genes (129): ACKR4, ACVRL1, ADAM12, ADAM33, ADAMTS12, ADAMTS2, ADAMTS9, ADGRB3, ADRA2A, AMPH, ANGPTL2, APCDD1, ARHGAP28, AVPR1A, C1QTNF2, C1QTNF6, C1QTNF7, CH25H, CHN1, CHSY3, CNTN1, CNTN3, CNTN4, COL11A1, COL12A1, COL27A1, COL5A3, COL6A1, COL7A1, COLEC12, COPZ2, CORIN, CREB3L1, CRISPLD1, CSMD2, CSRP2, CTSK, CXCL14, CYP26B1, CYP7B1, DAAM2, DIO2, DKK2, DPT, ECM1, ENTREP2, EPHA3, EVC, F2RL2, FBLN1, FBLN2, FGF13, FHOD3, FMO1, FMOD, FOXF2, FRMD6, FZD1, FZD10, GABRB2, GJA1, GLT8D2, GREM1, GRIA3, HAPLN1, HAS2, HMCN1, HSPA12B, IBSP, IGDCC4, ISM1, ITIH5, JAM2, KCND2, KIFAP3, KITLG, LPAR1, LRRC15, LRRC17, LSAMP, MEGF10, MFAP5, MMP14, MMP19, MYO1B, NPTX2, NTM, OLFML2B, OMD, OSBPL6, PAM, PCDH18, PCOLCE, PDGFRB, PDGFRL, PDZRN4, PHACTR3, PI15, PLAC9, PLPP4, PLPPR4, PMEPA1, PRRX1, PTGER3, PTPRD, RAB7B, RCAN2, RFTN2, RIMBP2, ROBO1, ROBO2, ROR2, RUNX1T1, SEMA5A, SLC1A3, SLC24A2, SLIT3, SNAI2, SORCS2, TENM2, THY1, TMEM119, TSPAN11, TWIST1, UBE2QL1, VGLL3, WNT5A, ZFHX4, ZNF521

Column: elife-101369-supp9.docx-0-Symbol
Genes (17): CARTPT, CNMD, DMRTC2, DRAXIN, ELAVL4, EN1, FOXE3, GSC, LHX8, LRRC14B, MTCL3, OTP, SOX30, TAF7L, TMEM151B, ZIC3, ZNF536
